Paper: PMC8016799
Gene lists read by software from the paper's tables and supplementary files (Rummagene). Names were converted to human gene symbols, whatever the organism studied; row order is not kept.

Column: 12020_2021_Article_2633.nxml--Unnamed_0
Caption: clinical thinking of the practising endocrinologist. While in families with multiple endocrine neoplasia type **1**  Genetic alterations in pituitary tumoursIsolatedGPR101Unknown germline alterations gene(s) in AIP-negative FIPASyndromicPRKAR1A, PRKACBaSDHxMAXDICER1USP8USP48MLH, PMS2GNASVHLRETTSC1SomaticATRX
Genes (10): RET, TSC1, USP48, VHL, GNAS, MAX, ATRX, USP8, GPR101, DICER1
